Paper: PMC7556750
Gene lists read by software from the paper's tables and supplementary files (Rummagene). Names were converted to human gene symbols, whatever the organism studied; row order is not kept.

Column: LSA-2020-00770_TableS4.docx-0-Gene
Genes (8): ABCB8, ABCB6, ABCB4, ABCB1, ABCB7, ABCB11, ABCB9, ABCB10
